Paper: PMC8249380
Gene lists read by software from the paper's tables and supplementary files (Rummagene). Names were converted to human gene symbols, whatever the organism studied; row order is not kept.

Column: 42003_2021_2340_MOESM6_ESM.xlsx-data2-Unnamed_2
Caption: (%) of significant differentially used TSSs based on the Kolmogorov–Smirnov test (FDR P-value < 0.0**5**)  Supplementary Data5
Genes (40): NDUFB10 PKIA PEBP1 CCL14 ATP6V1G1 NAA50 LRRC39 EMC3 PPWD1 HSPA8 PSMC2 TPRKB RPS10 MSRB3 PDLIM1 MYOM2 CAT SUCLA2 UNC45B ATPAF1 PSMA1 MITF MDH2 NDUFS8 EIF4EBP1 COX6B1 KLHL41 NFU1 UQCRC2 RPLP2 RPL22 TMOD4 CLK1 EIF3H FH NDUFA3 RPS21 ACADSB TXN BTBD1

Column: 42003_2021_2340_MOESM6_ESM.xlsx-data2-Unnamed_10
Caption: (%) of significant differentially used TSSs based on the Kolmogorov–Smirnov test (FDR P-value < 0.0**5**)  Supplementary Data5
Genes (56): SERINC5 TLX1 C1R LGALS9 ATP6V1G1 CAT GABARAP GNS SORBS1 MIF UNC119 TIMD4 CTSA PSMC2 EIF4EBP1 PNRC2 TECR LAMP1 PON2 PEBP1 GAA DDX17 LANCL1 CLK1 ARSA MARCKS MMP19 CTSF MYL12B UNC93B1 ASAH1 TXN CCL14 EIF3H NDUFA3 TRAM1 HSPB1 C1QA S100A11 ACP5 PDIA4 ETS1 MDH2 SLC25A6 XTBD1 RPL19 NFU1 SEPTIN2 SSR2 SMDT1 THEMIS2 CD164 RAMP2 ACSL5 ALDOA ACTR2

Column: 42003_2021_2340_MOESM6_ESM.xlsx-data2-Unnamed_20
Caption: (%) of significant differentially used TSSs based on the Kolmogorov–Smirnov test (FDR P-value < 0.0**5**)  Supplementary Data5
Genes (376): GANAB UBA52 SHKBP1 CDC42EP4 HSPA8 COPA SERBP1 ARF4 SCAND1 SQOR NSMCE4A CIAO2B CLIC4 CCT5 ATP5PO VDAC1 DHRS1 NUB1 PCCA TMEM176B ST13 PSMB1 TIMM50 GNAS COMT AQR TRA2A FLNB SNX5 AARS1 ORMDL3 PARM1 DDX41 PRXL2A GLRX5 STMP1 NUP88 PHPT1 UBE2B AGPAT2 PLPP1 FARSA EDEM1 ENG UBL5 HCFC1R1 ARPC1A ELOC KDELR1 ITFG1 YIPF4 TRAPPC1 TMED2 POR SRPRA INTS8 PXN ATL3 TPM3 VAT1 VPS29 PDIA6 BRI3 HLTF SLC33A1 COX8A FDFT1 CERS2 STT3A KIDINS220 RPN2 MAGT1 BFAR TMEM109 HDAC1 LASP1 TMEM50A CHURC1 AURKAIP1 STT3B TMCO1 C1GALT1C1 GLRX PMPCA TNFAIP1 XPNPEP1 CCT3 HTATIP2 MSRB3 SNF8 USO1 GNG5 ATXN7L3B CHPT1 PDZD11 RPL24 UBE4A GCLC SLC44A2 ETNK1 ARL1 COX17 NHP2 WDR83OS RNF5 RPL38 CYB5B R3HDM4 S100A10 HM13 CTSF HSPE1 DPP3 PPA1 MYL12B TECR ATP6AP1 ACSL3 N4BP2L2 MRPL52 GRN TCEA1 TTC14 PCCB NDFIP2 SLC25A38 ATP5F1D CD63 PSMA2 COMMD3 PTMS ETHE1 CINP IDH2 SFT2D1 ACTG1 CLDN7 UBE2K AQP8 MRPS12 SEC24C MDH2 HSPA1A SRP14 PLN ATRAID NDUFB7 PDCD6IP SELENOS TNS1 PRPSAP1 KRT18 FMO5 CLTA PES1 CMTM7 EIF4EBP1 ZNF414 NAAA CXCL12 SLC25A6 IK SNRPN SNU13 MRPS25 SSR1 RPN1 IL27RA AUP1 RPL19 GSR PIGR TM9SF2 EIF3G TRAF7 POMP LAP3 LAPTM4A COMMD7 STARD3 PDHB ENSA CAT ALDOA ATP5PF BRK1 PEPD MXD4 MBTPS1 C1QBP UQCRFS1 COA1 SELENOT XRN2 SNTB1 SUB1 AP2B1 TXNL1 FUCA1 PSMA1 PRELID1 TAX1BP3 ATF5 CTSD HSPA5 SF1 ZDHHC9 TMBIM4 BANF1 ULK1 UQCR11 NXF1 GUK1 SLC25A39 RPLP2 VAPA AIF1 FH ATP5F1C LAPTM5 SSR3 MESD PCMTD2 TRAPPC5 CLK1 EMC3 SMARCA5 PSME1 PGLS IGFBP4 RHOC NDUFB9 MRPL10 RBM39 TINAGL1 CRAT CKB NAXE CDHR5 NUMB CLYBL SLC27A5 FDX1 TALDO1 RHOG SNRPC COXFA4 SLC35A5 PRPF39 ACSS2 ATP5IF1 PRELP ARPC3 SDC4 EIF3L TCEAL8 PSMC1 CDH17 SNRPB METTL26 S100A11 NDUFV3 KANK2 LRPAP1 FXYD6 SCAMP4 PLVAP SSR2 CHMP5 ATP6V0E1 HSPA9 ASAH1 PINK1 UGDH OXA1L MTCH1 LPCAT3 NSDHL BABAM1 NUPR1 DAP DCAF12 LIMA1 RAB5C THRA PEX14 EIF5 CD74 POLDIP2 EDEM2 NAA50 EDF1 ATG2A ELOB RPS3 NDUFS7 GPS1 PIGG TPM2 COG8 UNC119B ACTN4 EIF3H DYNC1H1 PFDN6 RETREG3 BCAP31 EMC10 SAP18 MORF4L2 PSMD7 SPTLC1 DGCR6L AGTRAP MYL9 ATP5MF CTSA NELFCD PLAAT3 PSMA3 IL6ST TTC38 FCGRT PSMA5 CAP1 KDELR2 ECH1 DPY30 CLPTM1L CHCHD3 SNX3 SLC25A3 CST3 SRSF2 PRR13 PSENEN NFIA POLDIP3 EEF1B2 PSMB3 ITM2C PFDN2 ITGA1 TXN DHRS7 BTG1 MRPL12 BAG3 UBC TMEM230 RAB18 UBE2T TMEM33 ERGIC1 FEZ2 LAMB1 ERMP1 GAA FN1 BTBD1 MIF CALCOCO2 VPS28 ATP5F1E VCP PDIA4 RAB14 ARHGDIB CORO1B TMEM9 CANX B4GALT1 LITAF TMEM14C AMBRA1 NADK2

Column: 42003_2021_2340_MOESM5_ESM.xlsx-data1-Unnamed_2
Caption: was calculated for all consensus clusters between the two subspecies for each tissue in CAGEr3**4**  Supplementary Data4
Genes (10): NDUFA3 PKIA FXYD1 GYG2 RAD23A HSPB8 FHL3 PGM1 CD164 MYOM2

Column: 42003_2021_2340_MOESM5_ESM.xlsx-data1-Unnamed_11
Caption: was calculated for all consensus clusters between the two subspecies for each tissue in CAGEr3**4**  Supplementary Data4
Genes (22): GNG10 PIN1 CD164 TRIM46 PSMG2 CTSA PTGES3 NDUFA3 DERA TALDO1 GPSM3 MYL6 SLC11A1 SMIM10L1 ALKBH1 RPL38 PFDN6 BGN LGALS1 LAPTM5 PYCARD DUSP2

Column: 42003_2021_2340_MOESM5_ESM.xlsx-data1-Unnamed_21
Caption: was calculated for all consensus clusters between the two subspecies for each tissue in CAGEr3**4**  Supplementary Data4
Genes (7): CD164 NDUFA3 MT1E CNDP2 SLC67A1 GC ENTPD5

Column: 42003_2021_2340_MOESM13_ESM.xlsx-data7-Unnamed_5
Caption: the dominant TSS over time (FDR P-value < 0.05 linear regression model; Supplementary Data **12**)  Supplementary Data12
Genes (13): NPTN APOA2 BRI3 C1QBP MRPL4 GCHFR TTYH3 PRKCSH AGXT MAP4K3 CDC42EP4 RNPS1 NTAQ1

Column: 42003_2021_2340_MOESM11_ESM.xlsx-data5-Unnamed_2
Caption: the position of dominant TSS for a given consensus TSS cluster with at least **10**  Supplementary Data10
Genes (416): TXNDC11 FH TMED7 SGCE ATP6V0E1 ACSL3 CMTM7 TIMM50 MESD GNA11 MRPL12 CD63 CTSF CD9 EGLN3 FCGRT PRKAR1A PGP HMGCR RPL37 TMEM50A NELFCD CCDC25 SF1 VDAC1 RAB18 BCAP31 SERBP1 NADK METTL26 GON7 SYNRG BTG1 COX6B1 TMEM147 EMC8 ECH1 UBE2B KDELR2 PRXL2A COG8 N4BP2L2 MYL6 MIEN1 HLTF PRR14L EPHX1 PARM1 DYNC1H1 RPL28 SCAND1 NIFK SQOR PCCA SMDT1 ST6GALNAC4 TSPAN6 SLC25A6 EAF2 CCDC47 SFT2D2 SNX5 AARS1 STT3A COX8A IL27RA CAP1 UBL5 MRPS15 GSR SLC35A5 FLNC LAP3 VPS29 LITAF APMAP DHRS1 RPL19 EMC3 EEF1B2 NSDHL SNRPN CINP MECP2 EIF5 PSMB3 COX17 CD74 RAB5C MCRIP2 UQCRFS1 PHKG2 FAR1 PCMTD2 RPN1 TAF10 CLDN7 EDC4 TMBIM4 POLR2L TRAF7 OXA1L NANS VPS28 IDH2 FLNB UGDH THBS2 ATP5F1D HSPA8 CDHR5 LYN TPM3 PDZD11 TMCO1 SRP14 HARS1 KANK2 FAM177A1 CUTA BGN TCEAL8 UNC119B MBTPS1 HIF1A CIB1 CZIB EIF4A3 TMEM258 LRG1 RPLP2 SSB BANF1 COPS9 YTHDF3 ELOB EIF3G IDH3G AGPAT2 GDE1 TUBGCP3 CKB BIN3 CALCOCO2 MRPS12 GUK1 STRAP SSR3 COMMD3 STT3B PPP2R5A PSMA1 GLRX5 MXD4 TMEM230 CNOT12 BFAR SELENOT NDFIP2 CAT PSMA3 CLPTM1L PIP5K1A HNRNPC AKAP13 RPS8 HSPA5 PTOV1 EIF4EBP1 PIGG NFU1 ACTN4 RSRC2 CA2 MYL9 CXCL12 SGTA SELENOS TMEM9 RAB14 VCP PFDN2 GNG10 MSMO1 C1GALT1C1 ETHE1 GANAB ZDHHC24 ZC3H10 AUP1 USO1 ATRAID HM13 ATP5MF MINPP1 SH3BGRL3 PDIA4 MCM10 SBDS DPY30 ATP6AP1 EMC10 S100A10 SGSM3 COA1 MINDY3 PDHB ALG12 RPL6 TRAPPC4 DPM3 TXN SLC25A3 DNAJC15 IK ATP5PO PEX14 EIF1B GCLC COPA PSMA5 MARCHF6 RBM39 ELOC ACSS2 COQ2 ACTR1A RETREG3 TRA2A PCCB TOMM5 MOSPD3 SLC33A1 NHP2 POLA1 UBE4A SLC27A5 ACTG1 NENF EIF3L S100A11 ZNF507 TECR LAMB1 SDC4 RTCB ATP5F1E ZNF414 CCT3 NDUFS7 GPS1 PSMB1 ERLN PSENEN SRPRA CIAO2B PSME1 FIBP METAP2 NDUFB7 UBE2K TMEM176B SNTB1 DAP SMARCA5 UBE4B PSMA2 PRPSAP1 NDUFV3 EXT2 IFITM3 MYL12B HSPA9 HIKESHI PSMD7 SRSF2 PSIP1 ALDOA RAB31 STMP1 ATP5F1C ARPC3 LRPAP1 LRRC1 PDIA6 SLC52A2 TLN1 BAG3 WBP2 SRP72 SH3BGRL2 LUC7L3 KRT18 BCL2L13 TEX2 SLC25A38 SSR1 MAGT1 NDUFC1 HSPE1 EDEM2 DGCR6L NADK2 TSPAN3 UBE2D2 RBM23 IL6ST DCAF12 PGLS PIP4K2A CHRAC1 RCE1 LPCAT3 MRPS14 RPS3 PSMD14 DBI TMED2 EIF3I RNF121 MIF TSC22D1 COMMD2 ACACB DDX41 DKC1 PTTG1IP IGFBP4 ABCB8 SNU13 TMEM109 RSU1 TMSB10 UBC MDH2 PGAP6 POLDIP3 BRK1 PRPF40A RPS6KA3 FUCA1 KIDINS220 SFT2D1 GMDS PRELID1 ITM2C RER1 NXF1 CALM3 ITFG1 SAFB NELFB LAPTM4A TNKS2 HDAC1 DBR1 TPM2 BAP1 LASP1 YIPF4 TRAPPC1 CLTA CORO1B GNAS SCAMP4 RNF5 COMT CHURC1 LAPTM5 SSR2 PFDN6 FKBP9 CST3 B4GALT1 MED29 MMP2 BTBD1 MACROH2A1 CLIC1 SIPA1 PHPT1 XTBD1 MRPL52 PRR13 RHOC UBE2T LAMP1 ZDHHC9 RGL2 ANXA5 UBE2G1 MTCH1 AP2B1 CGN ILF2 POLDIP2 FN1 REX1BD NUP88 PRKCSH SIVA1 CLYBL POMP PLVAP MATR3 CTSD STARD3 RPL24 NAAA MRPS25 CLIC4 S100A13 ROMO1 MRPL15 PRPF39 RPL38

Column: 42003_2021_2340_MOESM11_ESM.xlsx-data5-Unnamed_10
Caption: the position of dominant TSS for a given consensus TSS cluster with at least **10**  Supplementary Data10
Genes (18): LIPC SCD AGXT VTN APOB RPLP2 ENG PRXL2A CPN1 HABP2 GNAS RPS11 ALAD GJB1 PRKCSH PTGR1 MT1E GABARAP

Column: 42003_2021_2340_MOESM11_ESM.xlsx-data5-Unnamed_20
Caption: the position of dominant TSS for a given consensus TSS cluster with at least **10**  Supplementary Data10
Genes (36): WDR1 CASP2 GABARAP CSTB GLUD1 PFN1 MORF4L1 SEC13 TXN PGLS MTPN KRT18 MFGE8 ELN DAD1 HSP90AB1 ANXA1 HMGCS1 PHKG2 CAPN2 LAPTM4A CSRP1 ARL5B CLDN7 CD44 BCL3 DCN ATOX1 HSPB8 CASKIN2 TAX1BP3 NTAN1 GABARAPL1 ACTG1 ATP5PF ERCC1
